Source: Rummagene, which extracts columns of genes from supplementary tables. Genes are given as human symbols even where the study used another organism, and not in the table's order.

Genes (431): ABCG4, ABTB1, ACP1, ACSS1, ACTG2, ADAM30, ADD2, ADIG, ADIPOQ, ADIPOR1, AGTRAP, AJAP1, ALG2, ALPL, AMER3, AMT, ANGPTL2, ANKRD53, ANP32B, AP5B1, APMAP, APOA2, AQP1, AQP6, ARF1, ARK2C, ARSI, ARVCF, ASAP3, ATP4B, ATP5F1C, ATP5F1D, ATP6V0C, ATP6V1G1, ATP6V1G2, AVPI1, B3GAT1, BATF3, BBS10, BCL11B, BCS1L, BPIFA1, BPIFB6, BRMS1, BRSK2, C11orf21, C13orf42, C1orf226, C1orf74, C20orf202, CALHM1, CAMK1G, CAPN15, CASKIN2, CAV3, CCDC106, CCDC182, CCR2, CD3D, CDCP1, CDHR5, CDPF1, CDX1, CECR2, CFAP107, CHCHD1, CHRNB4, CHST11, CHST12, CHST5, CHSY1, CIB1, CIB2, CLBA1, CLEC4F, CORO2A, CREG1, CRELD1, CTDNEP1, CTNND1, CTU2, CUX2, CXADR, CXCR6, CYP8B1, DCST1, DCUN1D3, DENND2B, DENND3, DERL1, DEXI, DHODH, DIPK1B, DKKL1, DNAJC25, DNAJC30, DNASE1L3, DOLPP1, DPCD, DPH3, DUSP5, DYNLRB1, ECEL1, EEF1AKMT3, EFNB3, ELAPOR2, ELOF1, ENDOV, EPPIN-WFDC6, EPPK1, ETFB, FABP1, FAM117A, FAM161B, FAM193B, FAM221B, FANCF, FBLN2, FCN2, FDXACB1, FGF23, FGF6, FN3KRP, FOLR2, FOSL1, FOSL2, FSCN1, FUT7, GADD45GIP1, GALNT18, GASK1A, GDF10, GFUS, GIMAP4, GJA5, GJA8, GLI2, GLRX5, GLYCTK, GMFG, GNAO1, GNAT2, GNGT2, GORASP1, GOSR2, GP6, GPHB5, GPR17, GPR173, GPR61, GPRC5C, GPX3, GREB1, GUK1, HAPLN4, HCN4, HDAC4, HEMK1, HPS6, HPX, HRH2, IDH3G, IFT20, IGFBP4, IGFBPL1, IGFL1, IGSF21, IL12B, IL4, IQSEC1, ISX, ITIH3, KBTBD11, KBTBD2, KCNC4, KCNE3, KCNG3, KCNIP2, KCNN2, KCNS3, KCTD14, KIF26A, KIRREL1, KLHDC3, KLHL30, KRR1, KRT32, KRT84, LBH, LDLRAD2, LDLRAP1, LGALS14, LGALS3BP, LGI4, LRFN3, LRRC14, LRRC30, LRRC46, LZTS1, MACROH2A1, MAPK8IP1, MAPKAPK2, MARK1, MB, MCOLN1, MED20, MED21, MED26, MEF2D, MEGF6, MIB2, MIMS2, MINAR1, MKRN2, MOB2, MOCS1, MRGPRF, MRPL14, MRPL33, MS4A18, MTX1, MUC6, MYL12B, MYL9, MYO1A, MYT1, MZT2A, NAA20, NACC1, NAPA, NAPRT, NCOA4, NEDD4L, NELFCD, NFE2L2, NIBAN2, NODAL, NTN5, NXN, OAS1, OC90, OCSTAMP, OGDHL, OR10P1, OR10X1, OR4E2, OR51G1, OR52B6, OR5AR1, OR6T1, OR6X1, OVOL2, PADI6, PANO1, PDZD4, PECAM1, PGBD3, PGF, PHF7, PHKG2, PI3, PINX1, PLA2G4F, PLCG1, PLEKHF1, PLEKHG4, POLR1H, POLR2D, PPARGC1B, PPP2R5B, PRKCQ, PROKR2, PSENEN, PSMB7, PTGFRN, PTPN1, PTRH2, PTTG1IP, PTX4, RAB11B, RAB11FIP5, RAB4A, RAB6B, RAP1B, RASSF7, RBBP6, RBP2, REEP6, RGCC, RGL4, RGS11, RHOQ, RIMS3, RIMS4, RIN1, RMI2, RNASE1, RNF122, RNH1, RPP38, RPS6KL1, RPUSD1, RTN4R, RXRA, S100A9, S1PR3, SACK1C, SACK1E, SAR1A, SCGB1D4, SCUBE3, SEC11C, SERPINA12, SERPINA3, SERPINB12, SGSH, SHISA4, SLC22A23, SLC35C1, SLC35F6, SLC35H1, SLC41A1, SLC4A9, SLITRK3, SMAD3, SMCO4, SMIM2, SMIM26, SMIM5, SNX33, SPACA4, SPACA6, SPATA2, SPATA20, SPDEF, SPSB4, SRRD, STIMATE, STMP1, STOX2, SYNDIG1L, SYNPO2L, TAC3, TAFA3, TAFA5, TAS2R41, TENT4A, TERF2IP, TERT, TEX264, TEX29, TEX51, TGFB3, TIMM22, TINAGL1, TIPE3, TMEM109, TMEM119, TMEM178B, TMEM179, TMEM179B, TMEM213, TMEM269, TMEM79, TMEM86A, TMEM8B, TMUB2, TOGARAM2, TOMM5, TPGS1, TPRA1, TRAPPC2B, TRIM32, TRPM5, TSHZ3, TSPAN3, UBAP1L, UBQLN3, UBXN10, UGCG, UNC5B, UNC5CL, UPF1, UPK2, VGLL4, VPS37C, VSNL1, VTN, WDR24, WDR45B, WFDC6, WNK2, WSB1, YIF1A, ZC3H3, ZDHHC7, ZDHHC8, ZFYVE21, ZGLP1, ZNF154, ZNF23, ZNF253, ZNF256, ZNF266, ZNF273, ZNF324, ZNF384, ZNF385A, ZNF423, ZNF488, ZNF526, ZNF543, ZNF564, ZNF586, ZNF648, ZNF670, ZNF675, ZNF697, ZNF71, ZNF749, ZNF750, ZNF766, ZNF773, ZNF791, ZNF8, ZNF853, ZNF860, ZNF91, ZNHIT1, ZSCAN23, ZSCAN31
Column: 13059_2021_2465_MOESM3_ESM.xlsx-NucS1-gene
Caption: were found in Additional file 1: Suppl. Notes, Fig. S16 and Additional files 2, **3**  Additional file 3. The lists of cell type-specific NucSs-genes for H1

Genes (462): AADAT, ACAT2, ACOX3, ACSM6, ACVR2B, ADAMTS3, ADARB2, ADH4, ADRA1A, ADRA1D, AGPAT4, ALAS2, ALB, ALG10B, ANHX, ANKRD10, ANKRD30A, ANKRD30B, APBB3, APCS, APP, ARB2A, ARC, ARHGEF7, ASH2L, ATG4A, ATG4C, BAGE, BAIAP2L1, BDH1, BEX5, BMS1, BPNT2, BSDC1, BTNL3, BTNL9, C13orf42, C18orf21, C2CD4B, C2orf78, C8orf34, CACUL1, CAPSL, CASS4, CBLN2, CBLN4, CCDC112, CCK, CCR2, CCR5, CCRL2, CCT8L2, CD53, CD5L, CDK1, CDKN2AIP, CDYL2, CFAP100, CHCHD2, CHLSN, CHORDC1, CIMIP1, CLDN22, CLDN24, CNGA1, COL25A1, COPS9, COQ2, CPZ, CRCT1, CRNN, CROCC2, CRP, CSTF1, CT45A10, CT47A1, CT47A6, CT47A7, CTNNA3, CUL3, CXCL12, CXCL13, CYP11B1, CYP11B2, CYP2C8, DAPP1, DAZL, DDR1, DEFB131A, DEUP1, DMRT2, DOCK7, DPP6, DUSP22, DUSP23, EBNA1BP2, EIF1AY, EIF4EBP1, ENPP6, ENTREP1, FAHD2A, FAM124A, FAM124B, FAM229A, FAM240A, FAM3D, FAM76A, FAM90A26, FBXL17, FBXO25, FCER1A, FCRL1, FCRL6, FGF1, FGR, FLG, FLG2, FNBP1L, FOLH1, FOXK1, FOXR2, FRG2C, GALR1, GATB, GBP5, GBP6, GLI4, GLUD2, GLYAT, GLYATL1, GML, GMNC, GNPDA2, GOLGA6L2, GOPC, GPIHBP1, GPR155, GPR39, GPR78, GRID2, GRIN2A, GTF2H4, GUCY1A2, GYPA, HARS2, HELT, HEPH, HLA-A, HMGCS1, HMX1, HPDL, HPSE, HRNR, IFI6, IGF2R, IGFBP7, IGLL5, IK, IL22RA2, INPP4A, INSIG1, IQCF3, IRF4, ITPR3, IVL, JRK, KCNG2, KIF1A, KIRREL1, KPLCE, KPNA3, KPRP, KRABD5, LCE1A, LCE1B, LCE1C, LCE1D, LCE1E, LCE1F, LCE2A, LCE2B, LCE2C, LCE2D, LCE3A, LCE3B, LCE3C, LCE3D, LCE3E, LCE4A, LCE5A, LCE6A, LCORL, LDAH, LELP1, LEPROTL1, LHFPL3, LIMCH1, LOXHD1, LPCAT1, LPGAT1, LRIF1, LRPAP1, LRRC2, LRRC8B, LY6D, LY6E, LY6H, LY6K, LYNX1, LYPD2, MAGEH1, MAL, MAP3K4, MAPK4, MAS1, MBP, MC2R, MC3R, MED10, MIMS2, MKI67, MKRN3, MPHOSPH8, MPL, MRPL32, MRPS17, MRPS22, MSH6, MSRA, MUCL3, MYO3B, NAT8, NIFK, NIPAL1, NIPSNAP2, NKD1, NLRP2B, NPAP1, NTM, NUPR2, NUS1, OLFM1, OR10J1, OR10J4, OR10J5, OR11L1, OR13G1, OR14A16, OR14A2, OR14C36, OR14I1, OR14K1, OR1B1, OR1C1, OR1J1, OR1J2, OR1J4, OR1K1, OR1L1, OR1L3, OR1L4, OR1L6, OR1L8, OR1N1, OR1N2, OR1Q1, OR2AJ1, OR2AK2, OR2C3, OR2G3, OR2G6, OR2L13, OR2L5, OR2L8, OR2M2, OR2M3, OR2M4, OR2M5, OR2M7, OR2T1, OR2T10, OR2T11, OR2T12, OR2T2, OR2T27, OR2T29, OR2T3, OR2T33, OR2T34, OR2T35, OR2T4, OR2T5, OR2T6, OR2T7, OR2T8, OR2W3, OR4A5, OR4C12, OR4C13, OR4C46, OR4F21, OR5AK2, OR5AN1, OR5C1, OR6F1, ORC5, OTOS, PAGE3, PAGE5, PDGFRA, PFKP, PGLYRP3, PGLYRP4, PHACTR3, PHKG1, PLA2G2A, PLA2G2E, PLA2G2F, PLA2G5, PLAC8, POC5, POTEA, PPDPFL, PPM1B, PRDM16, PRR9, PSCA, PSPH, PTPN13, PWWP3B, RAB12, RAB38, RIT2, RNASET2, RPS4Y2, RPTN, RRAGB, S100A10, S100A11, S100A12, S100A7A, S100A8, S100A9, SC5D, SCAF4, SDR16C5, SEC63, SEPTIN14, SERPINA7, SFRP2, SLAMF8, SLC16A14, SLC1A4, SLC28A3, SLC38A2, SLC9A6, SLURP1, SLURP2, SMCP, SNAI2, SNRPN, SNX18, SP140, SPANXN5, SPATA16, SPATA18, SPIDR, SPOCK1, SPRR1A, SPRR1B, SPRR2F, SPRR2G, SPRR3, SPRR4, SRA1, SRD5A2, SSX2B, ST18, STX12, TACR3, TAF1L, TAPT1, TCEAL2, TCEAL6, TCHH, TCHHL1, TCP1, TECRL, TEKT4, TEX13B, THBS2, THEM6, TIE1, TM9SF2, TMCO6, TMEM125, TMEM17, TMEM215, TMSB4Y, TMTC1, TMTC4, TNFSF18, TOE1, TPTE2, TRAM1L1, TRIM43, TRIM43B, TRIM49B, TRIM58, TSPY1, TSPY3, TSPY8, TUBA3C, TUBB8B, UBE2D4, UBE2QL1, UBE3C, UGT2B15, UGT8, UNC13C, UNCX, USP14, USP17L10, USP17L11, USP17L12, USP17L13, USP17L15, USP17L17, USP17L19, USP17L22, USP51, VARS2, VCF2, VIPR2, VOPP1, VSIG1, VSIG4, VTCN1, WDR55, WIPI2, WSB1, WTAP, XDH, ZBTB8B, ZFAND2A, ZFP41, ZMAT1, ZMAT2, ZNF236, ZNF33B, ZNF479, ZNF519, ZNF596, ZNF672, ZNF696, ZNF713, ZNF716, ZNF835, ZNF91, ZNF98, ZSWIM5, ZXDA
Column: 13059_2021_2465_MOESM3_ESM.xlsx-NucS2-gene
Caption: were found in Additional file 1: Suppl. Notes, Fig. S16 and Additional files 2, **3**  Additional file 3. The lists of cell type-specific NucSs-genes for H1

Genes (1977): A2ML1, AADAT, ABHD3, ABI2, ABT1, ACAA2, ACIN1, ACRV1, ACSM6, ACTC1, ACTN2, ACTN3, ACTN4, ACTR3, ACTRT3, ACYP1, ADA2, ADAMTS1, ADAMTS4, ADAR, ADAT2, ADCY2, ADD1, ADD2, ADGRF3, ADGRL2, ADGRV1, ADNP, ADPGK, ADRM1, AFF4, AGER, AGL, AGPAT5, AIF1L, AIMP2, AKIP1, AKR1B1, AKT1S1, ALKBH2, ALKBH8, ALPG, ALPK3, ALPL, ANAPC11, ANAPC13, ANGEL2, ANK2, ANKRD13D, ANKRD40, ANKRD61, ANLN, ANP32B, ANXA2, ANXA6, AP1M2, AP1S2, AP2S1, AP3M2, AP4B1, AP5B1, APELA, APEX2, ARAF, ARF4, ARHGAP19, ARHGEF16, ARHGEF2, ARHGEF39, ARHGEF40, ARHGEF9, ARID1A, ARIH1, ARIH2, ARL16, ARL4D, ARL6IP1, ARLN, ARMC7, ARMCX1, ARMCX2, ARMCX3, ARMCX4, ARMCX5, ARPC2, ARPC4, ARPC5, ARPC5L, ARPP19, ARRDC3, ARSK, ASB6, ASDURF, ASF1A, ASPHD1, ASS1, ATAD2, ATAD5, ATCAY, ATG101, ATG12, ATG4C, ATL2, ATOX1, ATP1A2, ATP1A3, ATP1B1, ATP2A2, ATP5F1B, ATP5F1E, ATP5MC1, ATP5MC2, ATP5MC3, ATP6AP1, ATP6V0E1, ATXN1L, ATXN2L, ATXN7L3, AUNIP, AUP1, AURKA, AURKB, AXL, AZIN1, B3GALT1, B3GALT5, B3GAT1, B3GNT5, B4GALT2, B4GALT6, BAG1, BARD1, BAX, BAZ1B, BBLN, BCAR1, BCAR3, BCAS2, BCAT1, BCKDK, BCL10, BCL2L12, BCL2L2, BCL7B, BCL9L, BCLAF1, BEND3, BEND4, BEND5, BEX2, BEX4, BICD1, BIRC2, BMP2, BORA, BRCA1, BRD2, BRD4, BRF2, BRIP1, BRIX1, BRK1, BRMS1, BRWD3, BTBD1, BTF3, BTG3, BTN2A2, BUB1B, BUB3, BZW1, C11orf16, C11orf42, C11orf98, C14orf119, C17orf75, C18orf54, C1QBP, C1orf116, C1orf210, C1orf35, C1orf56, C21orf91, C2orf68, C3orf38, C4orf46, C5orf24, C6orf62, C8orf58, C8orf88, C9orf72, CA2, CACHD1, CACNG7, CACNG8, CACYBP, CALB1, CALHM2, CALM1, CALM2, CALR, CALU, CAMKV, CAMSAP3, CAND1, CANT1, CANX, CAPRIN1, CAPRIN2, CAPS, CARMIL3, CASC3, CASP2, CAVIN4, CBLC, CBX2, CCDC107, CCDC117, CCDC120, CCDC136, CCDC138, CCDC150, CCDC169, CCDC18, CCDC180, CCDC77, CCDC82, CCDC88A, CCDC88C, CCDC9, CCHCR1, CCM2L, CCNA2, CCNB1, CCNB2, CCNC, CCND1, CCND2, CCNI, CCNJ, CCNL1, CCNL2, CCNT1, CCNT2, CCT5, CCT6A, CCT7, CD200, CD24, CD2BP2, CD40, CD46, CD55, CD59, CD81, CDC20, CDC25B, CDC25C, CDC42BPG, CDC42EP1, CDC42SE1, CDC50A, CDC5L, CDC7, CDCA2, CDCA3, CDCA8, CDCP1, CDH1, CDH3, CDK1, CDK16, CDK2, CDK4, CDKN1A, CDKN1B, CDKN2AIP, CDO1, CDON, CDR2, CDV3, CECR2, CELSR3, CENPA, CENPF, CENPH, CENPM, CENPU, CENPW, CEP162, CEP20, CEP44, CEP57, CERS2, CES2, CETN3, CFL2, CGN, CGNL1, CHAC1, CHAC2, CHAMP1, CHCHD4, CHCHD5, CHD2, CHDH, CHEK1, CHEK2, CHKB, CHML, CHMP2A, CHMP2B, CHMP4A, CHN1, CHPF, CHPF2, CHST6, CHTOP, CHURC1, CIAO2B, CIART, CIB1, CIROP, CISD3, CKAP2, CKAP2L, CKAP4, CLDN19, CLDN20, CLDN22, CLIC1, CLK1, CLP1, CLSPN, CLTA, CLTC, CMTR2, CNEP1R1, CNIH1, CNKSR1, CNMD, CNN2, CNN3, CNOT11, CNOT8, CNP, CNPY2, CNTF, COA8, COASY, COCH, COG1, COL1A1, COL1A2, COL4A1, COL4A2, COL6A1, COL9A1, COL9A3, COPB2, COPS6, COPS8, COX16, COX17, COX20, COX4I1, COX6A1, COX6C, COX7B, CPSF4, CPSF6, CPT1B, CPXM1, CPZ, CRABP1, CRABP2, CRB3, CREB1, CREB3, CREB3L4, CREBZF, CRELD2, CRIPTO, CRISPLD1, CRK, CRLS1, CRMP1, CRYBG2, CRYZ, CSDE1, CSMD2, CSNK1A1, CSRNP1, CSRP2, CSTF1, CSTF2T, CTBP1, CTDSP1, CTH, CTPS1, CTPS2, CTSV, CTTN, CTTNBP2, CUZD1, CXADR, CXCR6, CXorf38, CYB5R3, CYFIP2, CYP2S1, CYP2U1, CYP51A1, CYYR1, DALRD3, DAPK1, DAPK3, DAZAP1, DAZAP2, DBF4, DBT, DCAF13, DCLRE1B, DCP2, DCPH1, DCTD, DCTN5, DCTPP1, DDAH2, DDT, DDTL, DDX17, DDX21, DDX25, DDX39A, DDX3X, DDX3Y, DDX41, DDX42, DDX47, DEDD, DEGS1, DEK, DENND1C, DEPDC1, DEPDC1B, DEPDC4, DEPDC7, DESI2, DGUOK, DHCR24, DHPS, DHRS13, DHRS3, DHX15, DHX9, DIPK1B, DIPK2A, DKK3, DLG3, DMAC1, DMRTA1, DMWD, DNA2, DNAAF2, DNAJA1, DNAJB4, DNAJB5, DNAJB7, DNAJB9, DNAJC14, DNAJC18, DNAJC28, DNAJC5, DNAJC9, DOT1L, DPH5, DPM1, DPPA4, DPYSL3, DR1, DSC2, DSG2, DSN1, DSP, DTL, DTWD1, DTYMK, DUSP12, DUSP7, DVL3, DXO, DYNLRB1, DZIP1L, E2F4, E2F8, EBLN2, EBP, ECI2, ECM1, ECT2, EDEM2, EDNRB, EED, EEF1B2, EEF1D, EEF1E1, EEF1G, EFNB1, EFS, EGFL8, EIF2A, EIF2B2, EIF2B5, EIF2S1, EIF2S2, EIF3A, EIF3E, EIF3G, EIF3J, EIF3L, EIF4A2, EIF4EBP1, EIF4G1, EIF4G2, EIF5, EIF6, ELAPOR2, ELF3, ELK4, ELOB, ELOVL1, ELOVL6, ELP2, EMC2, EMC4, EMC8, EME2, ENO1, EPB41, EPB41L5, EPCAM, EPHA1, EPM2AIP1, EPOR, ERBB3, ERI1, ERMP1, ERVH48-1, ERVMER34-1, ESCO2, ESRP1, ESRP2, ETF1, ETNK1, ETS1, ETS2, ETV1, ETV3, EVC, EWSR1, EXO1, EXOSC3, EXTL2, F11R, F2R, F3, FABP5, FAF2, FAM110C, FAM120A, FAM131B, FAM135A, FAM149A, FAM169A, FAM20A, FAM217B, FAM219B, FAM221A, FAM241B, FAM50A, FANCB, FASTKD1, FASTKD4, FAT1, FAXC, FBLN1, FBN3, FBXL3, FBXO16, FBXO24, FBXW5, FCHO1, FERMT1, FEZ1, FGF2, FGFR3, FGFR4, FHDC1, FHL2, FIBP, FKBP11, FKBP1A, FKBP1B, FKRP, FLNA, FLOT1, FLT1, FLVCR1, FNDC9, FRAS1, FREY1, FSCN1, FST, FSTL1, FTH1, FTSJ3, FUBP1, FUCA2, FUS, FUT1, FXYD5, FZD3, FZD4, FZD6, G2E3, G6PD, GABARAPL1, GABRB3, GABRQ, GAL, GAL3ST3, GALE, GALNT12, GALNT4, GALNT8, GALT, GATD1, GDI1, GDI2, GDPD2, GFPT2, GFUS, GGCT, GGCX, GGNBP2, GID8, GINS4, GJA1, GJC1, GLB1L3, GLDC, GLI1, GLMN, GLMP, GMFB, GMNN, GMPPB, GMPR2, GNA13, GNAS, GNB1, GNB2, GNB3, GNG5, GNL3, GNPNAT1, GOLGA7, GOLPH3, GPAA1, GPANK1, GPC4, GPKOW, GPR143, GPR176, GPR18, GPR63, GPRASP3, GPS2, GPX7, GPX8, GRB7, GRHL2, GRID2, GRIK5, GRPEL1, GRPEL2, GRPR, GRTP1, GRWD1, GSK3A, GSPT1, GSTO1, GSTT1, GTF2A1, GTF2I, GTSE1, GULP1, GYG2, GZF1, H2AZ2, H3-3B, HAPLN3, HARS2, HAUS1, HAUS7, HDAC1, HDGF, HDHD3, HDLBP, HEATR6, HEBP2, HELLS, HEPH, HERC5, HERPUD1, HGS, HIF1A, HIF3A, HIGD1A, HINT1, HIRIP3, HJURP, HLA-A, HLA-C, HLA-DOA, HLA-DPB1, HM13, HMBS, HMGA1, HMGA2, HMGB1, HMGB2, HMGB3, HMGN1, HMGN3, HMGN4, HNRNPA2B1, HNRNPA3, HNRNPC, HNRNPDL, HNRNPH1, HNRNPH2, HNRNPH3, HNRNPK, HNRNPLL, HNRNPR, HNRNPU, HNRNPUL2, HRAS, HROB, HS3ST5, HSBP1, HSBP1L1, HSD17B10, HSP90AA1, HSP90AB1, HSP90B1, HSPA5, HSPA8, HSPA9, HSPH1, HTR1D, HTRA2, HUWE1, HYLS1, IAH1, ICE2, IDH3G, IDI1, IDO1, IFFO1, IFI30, IFNLR1, IFT20, IGF2BP1, IGF2BP3, IGFBP3, IGFBPL1, IGSF1, IGSF9, IGSF9B, IL17RB, IL17RD, ILF2, IMP4, INAVA, INO80C, INPP5J, INTS11, INTS13, INTS7, IRAK1BP1, IRF6, ISCA1, ISCU, ISOC1, IST1, ITGA5, ITGA6, ITGA7, ITGB1, ITGB1BP2, JAKMIP2, JMJD6, JOSD1, JPH4, JPT1, JRKL, JTB, KANSL2, KAT5, KBTBD2, KBTBD7, KBTBD8, KCMF1, KCNC4, KCNK1, KCNMB4, KCNN1, KCNN2, KCNT2, KCTD14, KCTD6, KDF1, KDM5D, KDR, KEAP1, KHDC4, KHDRBS1, KHNYN, KIAA0408, KIAA2013, KIF11, KIF1A, KIF21B, KIF22, KIF23, KIF26A, KIF4A, KIF5A, KIF5B, KIF5C, KIT, KLC1, KLF10, KLF15, KLHDC3, KLHL21, KLHL3, KLHL42, KLHL9, KLKB1, KLRG2, KMT2E, KPNA2, KRAS, KRT19, KRT8, KRTCAP2, L3MBTL1, LAD1, LAMA1, LAMB2, LAMTOR1, LAMTOR4, LAPTM4A, LARGE2, LARP6, LAS1L, LASP1, LAYN, LCAT, LDHA, LENG1, LENG8, LGALS3, LHB, LIAS, LIN28B, LIN7C, LIPG, LLPH, LMNB1, LMNB2, LONP1, LONRF1, LPCAT4, LRAT, LRATD2, LRFN1, LRP1, LRR1, LRRC8A, LRRN4CL, LSM1, LSM10, LSM12, LSM14A, LSM14B, LSM2, LSM5, LSM7, LSM8, LUC7L2, LXN, LYN, LYRM2, LYSET, LZTS3, MACIR, MAD2L1, MAD2L1BP, MAFK, MAGEB17, MAGED2, MAL2, MALSU1, MALT1, MAP1B, MAP1S, MAP2K6, MAPK1IP1L, MAPK6, MAPRE1, MARCHF7, MARCKS, MARVELD3, MAST1, MAT2A, MBD3, MBD4, MCAM, MCM7, MDFI, MDM2, ME2, MED10, MED12, MED13, MED14, MED17, MED28, MED31, MED7, MEGF10, MELK, METTL23, METTL5, MGME1, MGST1, MIOS, MKI67, MLF2, MLLT11, MLST8, MLX, MMADHC, MMP14, MMP15, MND1, MOAP1, MOCS3, MOGS, MORF4L1, MORF4L2, MOSPD2, MPDU1, MPI, MPP2, MRE11, MREG, MRM1, MRM2, MRPL12, MRPL14, MRPL17, MRPL18, MRPL2, MRPL20, MRPL24, MRPL27, MRPL33, MRPL49, MRPS14, MRPS16, MRPS17, MRPS18C, MRPS24, MRPS26, MSANTD2, MSANTD3-TMEFF1, MSH6, MSI1, MSL1, MSN, MTA2, MTAP, MTARC1, MTCH1, MTCL1, MTHFR, MTRF1L, MUS81, MYADM, MYB, MYD88, MYG1, MYH9, MYL12A, MYL12B, MYL6B, MYLIP, MYOZ3, MZT1, N4BP2, NAA10, NAA15, NAA16, NAA30, NAALAD2, NABP1, NACA, NANOG, NANS, NAT9, NCAPG, NCAPG2, NCBP2, NCKIPSD, NDC80, NDUFA3, NDUFA5, NDUFB11, NDUFB7, NDUFB9, NDUFC2, NDUFS5, NDUFV2, NDUFV3, NEFH, NEFL, NEFM, NEIL3, NEK2, NEK8, NET1, NEURL2, NFE2L2, NFIL3, NFKBIZ, NHP2, NIP7, NISCH, NKAPD1, NLGN3, NMD3, NME1, NME1-NME2, NMRK2, NOB1, NOL7, NONO, NOP58, NOVA2, NPLOC4, NPR1, NPRL2, NR1D1, NR2C2AP, NREP, NRM, NRP2, NSD2, NSL1, NSRP1, NSUN5, NSUN7, NUDC, NUDT1, NUDT11, NUDT15, NUDT17, NUDT6, NUF2, NUFIP2, NUMA1, NUP153, NUP50, NUSAP1, NXT1, OBI1, OCIAD2, OCLN, OGA, OGDHL, OGFOD2, OGFR, OIP5, OR13H1, ORC6, ORMDL1, ORMDL2, ORMDL3, OSER1, OSGIN2, OTUD6B, OXER1, P3H3, PABPC1, PABPN1, PAFAH1B1, PAFAH1B2, PAFAH1B3, PAGR1, PAK1, PANK3, PAPLN, PAPOLA, PAQR3, PARD6B, PARP11, PAWR, PBK, PBX2, PCBP2, PCDH18, PCF11, PCGF2, PCID2, PCLAF, PCNA, PCNP, PCP2, PCSK7, PCSK9, PDAP1, PDCD10, PDCL, PDE12, PDHB, PDIK1L, PDLIM5, PDPN, PEBP1, PECR, PEDS1, PELI1, PERP, PET117, PEX10, PFDN4, PFDN5, PGAP1, PGK1, PHAX, PHLDA1, PHLDA3, PHLPP1, PHOSPHO2, PHRF1, PIAS3, PICALM, PIDD1, PIGC, PIGP, PIGW, PIGY, PIM1, PIN1, PIP4K2B, PIP5K1A, PIPOX, PITPNB, PIWIL2, PJA1, PKDCC, PKIB, PKM, PKN2, PKP2, PLA2G3, PLAAT3, PLAAT5, PLAGL2, PLCG1, PLEKHG4B, PLEKHJ1, PLIN2, PLK2, PLK4, PLP1, PLPP2, PLPP5, PLPPR3, PLS3, PMEL, PMM2, PMPCB, PNMA8A, PNN, PNP, POC1A, POFUT4, POGK, POGZ, POLD3, POLE2, POLE3, POLG, POLM, POLR1C, POLR1G, POLR1H, POLR2D, POLR2K, POLR2L, POLR2M, POLR3G, POMP, POP5, POU5F1, PPIA, PPIF, PPIL1, PPM1D, PPM1J, PPP1R10, PPP1R15B, PPP1R3C, PPP2R1A, PPP2R1B, PPP4C, PPP4R3A, PQBP1, PRAG1, PRC1, PRDM14, PRDX1, PRDX2, PRDX4, PRDX5, PRELID3B, PREX2, PRICKLE3, PRIM1, PRKCQ, PRODH, PROM1, PROZ, PRP4K, PRPF8, PRR12, PRR3, PRRC2A, PRRC2B, PRRC2C, PSMA3, PSMB1, PSMB2, PSMB4, PSMB5, PSMB7, PSMC3IP, PSMC4, PSMC6, PSMD6, PSMD7, PSMD8, PSME2, PSMG1, PSPC1, PSPH, PTBP1, PTGES3, PTGIS, PTP4A1, PTP4A2, PTP4A3, PTPMT1, PTPN1, PTPRZ1, PTS, PTTG1, PUF60, PUM1, PUM2, PURB, PUS3, PUSL1, PWWP2A, PXDN, QRFP, R3HCC1, RAB11B, RAB14, RAB1A, RAB29, RAB39B, RAB3B, RAB5C, RAC1, RACK1, RAD21, RAD23A, RAD23B, RAD54B, RAF1, RANBP6, RANGAP1, RAP1B, RAP2A, RAP2B, RAP2C, RAPGEF5, RASGEF1A, RASGRP2, RASL12, RASSF1, RBBP6, RBBP7, RBIS, RBM10, RBM3, RBM39, RBM4B, RBM7, RBM8A, RBMX, RBMXL1, RBX1, RCCD1, RCN1, RDH5, RELA, RER1, REST, REXO2, RFC3, RFWD3, RGL3, RGS2, RGS5, RHBDL3, RHOA, RHOG, RHOT1, RIBC1, RIC3, RIC8A, RITA1, RLIM, RMI1, RMP64, RNASEH2A, RNASEH2C, RND1, RND3, RNF114, RNF138, RNF139, RNF145, RNF149, RNF34, RNF41, RNF5, RNF7, RNFT2, RNPS1, RP9, RPL10, RPL12, RPL14, RPL15, RPL17, RPL21, RPL23A, RPL27, RPL29, RPL35A, RPL36A, RPL36AL, RPL39, RPL4, RPL7A, RPL7L1, RPLP0, RPN1, RPRD1B, RPS10, RPS13, RPS14, RPS2, RPS27L, RPS3A, RPS4X, RPS4Y1, RPS6, RPS6KA1, RPUSD2, RPUSD4, RRM2, RRP7A, RRP8, RSRC2, RSRP1, RTRAF, RUNX1T1, RXRB, RYR1, S100A10, S100A11, S100G, SAC3D1, SACS, SAMD1, SAMHD1, SAP18, SAP30, SAP30BP, SAPCD1, SAR1A, SASS6, SAT1, SATB1, SCAF8, SCAMP5, SCG3, SCGB3A2, SCN4A, SCNN1A, SCNN1G, SCRN2, SDC4, SDF4, SDHAF2, SEC11A, SEC11C, SEC61A1, SEC61G, SEL1L3, SELENOH, SELENON, SELENOP, SEMA4C, SEMA6A, SEMA6B, SENP3, SEPTIN3, SERBP1, SERP1, SERPINB9, SERPING1, SERTAD1, SESN3, SET, SETD5, SF1, SF3B1, SF3B2, SF3B3, SF3B4, SFR1, SFRP1, SGCB, SGK1, SGO1, SHARPIN, SHC1, SHCBP1, SIX4, SKA1, SKA2, SKIL, SLAIN1, SLC12A4, SLC16A9, SLC17A9, SLC18B1, SLC19A2, SLC1A5, SLC1A6, SLC20A1, SLC25A11, SLC25A3, SLC25A36, SLC25A5, SLC29A3, SLC2A4, SLC30A1, SLC30A7, SLC35A2, SLC36A4, SLC38A5, SLC39A10, SLC39A3, SLC39A6, SLC3A2, SLC43A3, SLC4A11, SLC60A2, SLC68A1, SLC75A1, SLC7A3, SLC7A6OS, SLC7A8, SLC9D1, SLIRP, SMARCD2, SMC4, SMCR8, SMDT1, SMIM10L1, SMIM10L2B, SMIM15, SMIM19, SMIM26, SMIM30, SMNDC1, SMPDL3B, SMS, SNAPC2, SNAPIN, SNRNP25, SNRPA, SNRPC, SNRPD1, SNRPD2, SNRPE, SNRPF, SNX12, SNX17, SNX25, SNX5, SOD1, SOD2, SOHLH2, SORBS1, SORBS3, SORL1, SOX8, SPAG16, SPARC, SPATA2, SPATA25, SPATA31G1, SPC24, SPC25, SPCS3, SPEN, SPIN1, SPIN3, SPINK5, SPINT1, SPINT2, SPMIP5, SPSB3, SPTBN2, SPTSSB, SQLE, SRCAP, SREK1, SRM, SRP19, SRP9, SRSF1, SRSF10, SRSF4, SRSF6, SRSF7, SRXN1, SSR3, SSR4, SSU72, ST6GAL1, STARD4, STARD7, STAT1, STAT6, STC2, STEAP2, STIL, STIP1, STK16, STOM, STRIP2, STX10, SUB1, SUMO3, SURF1, SURF4, SUV39H1, SUV39H2, SWAP70, SYDE1, SYN3, SYNCRIP, SYT6, TAC4, TACC3, TAF11, TAF13, TAF1C, TAF4B, TAGLN, TAGLN2, TAPBP, TAS2R5, TATDN1, TATDN3, TAX1BP3, TBPL1, TCEAL9, TCEANC, TCF4, TCN2, TCP1, TCTA, TDP2, TEDC2, TERF2IP, TET1, TEX10, TEX30, TFB1M, TFDP2, TFG, TGOLN2, THAP3, THAP9, THBS1, THOP1, THRAP3, THUMPD3, THYN1, TIAM1, TICRR, TIMM17A, TIMM17B, TIMM22, TIMM8B, TIMP1, TIMP4, TINF2, TIPARP, TK1, TLCD3A, TLCD3B, TLCD5, TM2D2, TM9SF1, TMA7, TMBIM1, TMCO6, TMED2, TMED4, TMED7, TMED9, TMEM126A, TMEM127, TMEM129, TMEM138, TMEM14C, TMEM150A, TMEM165, TMEM167B, TMEM184B, TMEM208, TMEM243, TMEM259, TMEM37, TMEM39A, TMEM41B, TMEM42, TMEM43, TMEM50A, TMEM60, TMEM64, TMEM74, TMPO, TMSB15A, TMX3, TNFAIP1, TNFAIP2, TNFRSF10D, TNFRSF11A, TNFRSF1A, TNFRSF8, TNFSF11, TNIP2, TNNI3, TNNT1, TOMM20, TOMM5, TOMM6, TOP2A, TOR3A, TOX3, TPGS2, TPM2, TPM3, TPM4, TPP1, TPSG1, TPST2, TPX2, TRA2A, TRAPPC14, TRAPPC4, TRIM11, TRIM13, TRIM22, TRIM27, TRIM32, TRIM37, TRIM52, TRIM56, TRIM59, TRIM6, TRIM8, TRIML2, TRIOBP, TRIP10, TRIP6, TRIT1, TRMT10C, TRMT2A, TRMT5, TRMU, TRNT1, TRO, TRPT1, TRUB1, TSC22D1, TSC22D2, TSC22D3, TSEN34, TSPAN33, TSPYL2, TSR1, TSR2, TSSK4, TSTD3P, TTC19, TTK, TTN, TUBA4A, TUBB, TUBB1, TUBB4B, TUBG2, TWF1, TXLNA, TXN, TXNDC17, TXNIP, TYW5, UBA1, UBA2, UBE2B, UBE2C, UBE2D3, UBE2G1, UBE2J2, UBE2Q1, UBE2S, UBE2T, UBE2V2, UBE2Z, UBE3A, UBP1, UBQLN1, UBXN1, UCHL1, UCKL1, UFSP2, UGCG, UGDH, UGT3A2, UGT8, UHRF1, UNC13A, UNC5D, UPF1, UPF3A, UPP1, UQCR10, UQCR11, UQCRC1, UROD, USP11, USP22, USP27X, USP28, USP51, USP9Y, USPL1, UTP18, UTP23, UTY, VAMP2, VAPA, VASN, VAT1L, VBP1, VCAN, VCP, VDAC2, VEGFA, VEZF1, VIM, VKORC1, VMA21, VMA22, VPS18, VPS28, VPS4A, VPS4B, VSIG10L, VWCE, VWDE, WAC, WDR13, WDR26, WDR55, WDR6, WDR74, WDR82, WEE1, WFDC2, WRN, WSB1, WSCD1, WTAP, WWC2, WWP1, XPO1, XRCC5, XRCC6, YBEY, YBX1, YEATS4, YIPF2, YPEL1, YRDC, YTHDF3, YWHAE, YWHAH, YWHAQ, YWHAZ, YY2, ZBED5, ZBTB12, ZBTB17, ZBTB21, ZBTB26, ZBTB33, ZBTB6, ZBTB7A, ZBTB8B, ZBTB9, ZC3H11A, ZC3H12A, ZC3H12B, ZC3H7B, ZDBF2, ZDHHC16, ZDHHC22, ZDHHC7, ZFAND2A, ZFAND2B, ZFAND4, ZFAND5, ZFP30, ZFP42, ZFP69, ZFP82, ZFP90, ZFP91, ZGRF1, ZKSCAN1, ZKSCAN8, ZMYM3, ZNF100, ZNF101, ZNF107, ZNF114, ZNF141, ZNF146, ZNF154, ZNF155, ZNF160, ZNF17, ZNF189, ZNF207, ZNF211, ZNF213, ZNF215, ZNF217, ZNF227, ZNF24, ZNF273, ZNF280B, ZNF287, ZNF3, ZNF302, ZNF304, ZNF311, ZNF319, ZNF322, ZNF326, ZNF331, ZNF334, ZNF354A, ZNF397, ZNF408, ZNF415, ZNF417, ZNF418, ZNF419, ZNF43, ZNF449, ZNF485, ZNF486, ZNF493, ZNF510, ZNF518B, ZNF525, ZNF526, ZNF530, ZNF532, ZNF543, ZNF544, ZNF548, ZNF550, ZNF552, ZNF567, ZNF576, ZNF582, ZNF598, ZNF607, ZNF614, ZNF620, ZNF621, ZNF622, ZNF625, ZNF629, ZNF646, ZNF655, ZNF682, ZNF695, ZNF697, ZNF701, ZNF706, ZNF708, ZNF711, ZNF714, ZNF74, ZNF747, ZNF764, ZNF766, ZNF773, ZNF776, ZNF785, ZNF789, ZNF793, ZNF8, ZNF805, ZNF836, ZNF841, ZNF85, ZRANB1, ZRANB2, ZSCAN10, ZSCAN18, ZSCAN32, ZW10
Column: 13059_2021_2465_MOESM3_ESM.xlsx-NucS3-gene
Caption: were found in Additional file 1: Suppl. Notes, Fig. S16 and Additional files 2, **3**  Additional file 3. The lists of cell type-specific NucSs-genes for H1

Genes (154): ABR, ADAMTS9, ADCY2, ALPI, ANGPT1, APELA, ATP11C, ATP5PO, B3GALT1, BACH2, BICD1, C1GALT1, CACNA2D1, CAMSAP1, CCDC60, CDH19, CDH2, CDH8, CDON, CHN1, CHRNA1, CHRND, CNTNAP4, COL12A1, CREB5, CRISP1, CSF3R, CSRNP3, DBH, DBT, DCC, DMRTB1, DPYSL3, DSEL, DST, ECE1, EFNA5, EIF4E3, EPHB2, ERICH2, ESRRG, ETS1, FAM124A, FAM163B, FAT3, FOXB1, GC, GOLM1, GPA33, GPC4, GPM6B, GPR20, GRIFIN, GSE1, HECW1, ICE1, ID3, IFNE, IGF1R, IL17B, IQCE, IQCF2, IQCF3, IQCF6, IQSEC1, IRX1, IRX3, JARID2, KBTBD8, L1TD1, LDB2, LFNG, LGR6, LHX8, LRRC4C, LRRN1, MANEA, MAP1B, MFHAS1, MID1, MSR1, MTOR, MTUS1, NHSL1, NMNAT2, NRCAM, NUDT12, OLFM4, OPCML, PCDH18, PDK3, PLCL2, PLXND1, POU2F1, PPP1R2B, PPP1R3B, PRDM11, PRKCQ, PROK2, PRSS56, PSD3, PTN, PTPRR, PTPRZ1, RAB3GAP2, REEP3, RERE, RIPOR2, RORA, RORB, RUNX1T1, RYR2, SEC24B, SEMA3A, SERPINB1, SESN3, SFRP1, SFSWAP, SIPA1L2, SIRAL1, SIRT5, SLC25A4, SLC5A3, SMARCA2, SMG7, SORL1, SOX2, SP8, SRD5A3, STEAP1B, SUPT20HL2, SVIL, SYNDIG1, TAFA5, TARDBP, TCF4, TCP1, TENM3, TICAM2, TLR3, TMCC1, TP53I11, TPD52, TRIM9, TRPM3, TSLIG3A, UBAC1, UNC5A, UNC5D, WDR11, WDR72, YWHAZ, ZEB2, ZNF217
Column: 13059_2021_2465_MOESM3_ESM.xlsx-NucS4-gene
Caption: were found in Additional file 1: Suppl. Notes, Fig. S16 and Additional files 2, **3**  Additional file 3. The lists of cell type-specific NucSs-genes for H1

Genes (464): AASS, ABHD11, ACADVL, ACTB, ACTMAP, ADGRL1, ADM5, ADO, AEBP1, AIF1L, AK1, AKIRIN1, ALKBH7, ALPG, AMPD2, AMT, APRT, ARL6IP4, ARL8A, ARLN, ARRDC1, ASS1, ATG9A, ATP5PD, ATXN7L3, B3GNT7, BBC3, BCL6B, BCL9L, BEND3, BEX3, BEX4, BICDL2, BLOC1S1, BMF, BRICD5, BSG, BST2, BTG1, C12orf57, C2CD4C, C2orf69, CACTIN, CARHSP1, CASP3, CCDC17, CCDC24, CCND3, CCNK, CD151, CD200, CD68, CDAN1, CDC42EP2, CDC6, CDCA3, CDH24, CDK2AP1, CDKN1B, CEBPZOS, CELSR2, CENPO, CHAC1, CHKB, CHPF, CHST6, CIMIP2A, CIPC, CISD3, CLCN2, CLDND1, CLN6, CMTM3, CNMD, CNOT12, COL9A3, CORO1B, COX7C, CRABP2, CRTC2, CSNK1E, CSRNP1, CTDSP1, CTNNB1, CTSC, CTSD, CUEDC2, CXCL12, CXXC1, CYB5R2, DALRD3, DCXR, DDAH2, DEPP1, DGAT1, DNMT3B, DOK4, DPPA4, DUT, DXO, DYNLT1, DYNLT4, EEF1A1, EEF1B2, EEF1G, EEIG1, EFR3A, EGFL8, EID1, EIF1, EIF1B, ELOB, ELOVL1, ENDOG, ENSA, EPHX3, EPM2AIP1, ERF, ERLN, EXOSC8, FAM124A, FAM131B, FAN1, FASTK, FAT1, FBXL19, FEM1B, FGF19, FGFR1, FIBP, FIS1, FKBP10, FKBP11, FKBP2, FLII, FLT1, FOXI3, FSBP, FZD4, FZD6, GADD45A, GALT, GAPDH, GAREM2, GEMIN7, GGACT, GNB2, GNB3, GP1BA, GPAA1, GPX2, GPX8, GRB7, GRHPR, H2AZ1, HDHD3, HESX1, HEY2, HINT1, HNRNPA1, HNRNPA3, HOOK2, HSD11B2, HSPA8, HUS1B, HYI, HYOU1, HYPK, ID4, IFFO1, IGDCC4, IGF2BP1, IGSF9, INHBE, INO80B, INO80E, INTS6, IRAK1, IRF7, ISYNA1, ITFG2, ITM2C, JRKL, KAT2A, KBTBD6, KBTBD8, KCNRG, KIAA0930, KIF22, KLC3, KLF6, KRT19, LAMTOR2, LAMTOR4, LARP7, LCAT, LDHD, LEMD2, LIF, LIN28A, LINGO1, LIPT2, LMF2, LMO4, LRCH4, LTV1, LYPLA2, M6PR, MACF1, MAD2L2, MANF, MBD6, MBOAT7, MCCD1, MED22, METTL18, METTL3, MFAP4, MGAT2, MGAT4B, MIDN, MIEN1, MKNK2, MKRN1, MMP24, MMP24OS, MOGS, MPDU1, MPG, MRPL28, MRPS21, MRPS34, MSI1, MTFP1, MYC, MYCL, MYNN, MYO18A, MYO1C, N4BP3, NAB2, NADK, NANOS1, NDUFAF3, NDUFAF8, NDUFB10, NDUFB11, NHP2, NLGN2, NME3, NME4, NR2C2AP, NRIP2, NT5C, NUAK2, NUCLEOLIN, OARD1, OGFOD2, ORMDL3, OTUB1, OTUD6B, OVOL3, P2RY1, PAQR4, PARD6A, PARD6B, PCBP2, PDLIM5, PDLIM7, PGGHG, PGK2, PGRMC1, PHETA2, PHPT1, PHYKPL, PIDD1, PIH1D1, PILRB, PIM2, PIN1, PJA1, PKDCC, PKMYT1, PLCB3, PLEKHO2, PLPP2, PLSCR3, PNPLA6, PNRC1, POFUT4, POLE3, POLR2I, PPIF, PPM1J, PPP1CA, PRMT1, PRMT6, PROCA1, PRODH, PRR13, PSMG3, PSPN, PTPRZ1, PTTG1, PUSL1, PWWP2B, PYCR1, PYCR3, R3HCC1, R3HDM4, RAB24, RABAC1, RAC3, RAD9A, RAN, RASL11B, RASSF4, RCN2, RGS16, RHBDL3, RHOG, RND2, RNF187, ROMO1, RPL10, RPL13, RPL27A, RPL32, RPL37A, RPL38, RPS12, RPS18, RPS19BP1, RPS23, RPS6, RTL8C, RUSC1, S100A13, S100A4, SACM1L, SAPCD1, SBNO2, SCAF1, SCO2, SEMA4A, SEMA4C, SEMA6B, SERINC4, SETD6, SETMAR, SFRP2, SH3BGRL3, SHISA9, SIGMAR1, SIK1, SIRT7, SLC1A3, SLC22A17, SLC25A1, SLC26A6, SLC2A4RG, SLC35A5, SLC35B2, SLC38A2, SLC7A3, SMG8, SMIM30, SNAPIN, SOX10, SOX15, SPAG7, SPHK2, SPIN3, SPOUT1, SPRED3, SPSB2, SRF, SRM, SS18L2, SSH3, SSR4, STC1, STEAP2, STX16, SV2A, SYT6, TADA1, TALDO1, TBC1D16, TCEAL9, TCF19, TEX13B, TFAP2C, THAP5, THOC6, TLE5, TMED8, TMEM132A, TMEM184C, TMEM240, TMEM256, TMEM265, TMEM64, TMUB2, TNFRSF12A, TNFRSF1A, TNFRSF25, TOX3, TPI1, TRAF4, TREX1, TRIM13, TRIM45, TRIM46, TRMT2A, TRNP1, TRPT1, TSEN15, TSEN54, TSR2, TST, TUBA1A, TUBB1, TUBB2A, TWF2, UBALD2, UBE2M, UBE2S, UBL4A, UBTF, UBXN6, UCKL1, ULK3, UQCC3, USP27X, UTP3, VARS2, VAT1, VENTX, WDR18, WDR38, WDR46, WDR6, WDR74, XRCC3, YIPF3, YOD1, YPEL5, ZBED11, ZBTB18, ZBTB45, ZDHHC12, ZDHHC24, ZFHX2, ZFP36L1, ZIC3, ZNF219, ZNF276, ZNF414, ZNF747, ZNF764, ZNF768, ZSCAN25, ZYX
Column: 13059_2021_2465_MOESM3_ESM.xlsx-NucS6-gene
Caption: were found in Additional file 1: Suppl. Notes, Fig. S16 and Additional files 2, **3**  Additional file 3. The lists of cell type-specific NucSs-genes for H1

Paper: PMC8390234 (part 1 of 6)
